Paper: PMC13653880
Source: Rummagene, which extracts columns of genes from supplementary tables. Genes are given as human symbols even where the study used another organism, and not in the table's order.

Column: v1.xml-Table_1-Gene; v1.xml-Table_2-Gene
Genes (7): AKT3, EPHB4, GNA11, GNAQ, PTEN, RASA1, TEK
